Source: Rummagene, which extracts columns of genes from supplementary tables. Genes are given as human symbols even where the study used another organism, and not in the table's order.

Genes (34): DNAJA2, DNAJA3, DNAJA4, DNAJB1, DNAJB11, DNAJB12, DNAJB13, DNAJB14, DNAJB2, DNAJB4, DNAJB5, DNAJB6, DNAJB7, DNAJB8, DNAJB9, DNAJC1, DNAJC10, DNAJC11, DNAJC12, DNAJC13, DNAJC14, DNAJC15, DNAJC16, DNAJC2, DNAJC3, DNAJC4, DNAJC5, DNAJC5B, DNAJC5G, DNAJC6, DNAJC7, DNAJC8, DNAJC9, HSPB2
Column: ijms-25-00876.nxml-Table_1-Hsp_Family

Genes (29): DNAJC18, DNAJC21, DNAJC22, DNAJC24, DNAJC25, DNAJC27, DNAJC28, DNAJC30, GAK, HSCB, HSP90AA1, HSP90AB1, HSP90B1, HSPA12A, HSPA12B, HSPA13, HSPA14, HSPA1B, HSPA1L, HSPA2, HSPA4, HSPA4L, HSPA5, HSPA6, HSPA8, HSPA9, SACS, SEC63, TRAP1
Column: ijms-25-00876.nxml-Table_1-BRCA_Type

Paper: PMC10815085
